Gene lists read by software from the paper's tables and supplementary files (Rummagene). Names were converted to human gene symbols, whatever the organism studied; row order is not kept.

Genes (1125): A2M, A4GALT, AASS, ABCA6, ABCA8, ABCA9, ABI3BP, ABLIM1, ACOT11, ACTA2, ACTB, ACTG1, ACTG2, ACTN1, ADA, ADAM33, ADAMTS1, ADAMTS5, ADAMTSL4, ADCY5, ADD1, ADD3, ADGRB1, ADI1, ADIRF, ADM, AEBP1, AFF3, AGTR1, AHNAK, AIF1L, AKAP12, AKR1C3, ALDH1A1, ALDH1A3, ALDH1L1, ALDH2, ALDH6A1, ALDOA, AMH, ANG, ANGPTL1, ANGPTL4, ANKH, ANKRD10, ANKRD7, ANTXR2, ANXA1, ANXA2, ANXA6, AOC3, AOPEP, AOX1, APEX1, APH1B, APLP2, APMAP, APOA1, APOC1, APOD, APOE, APP, APRT, AQP3, ARC, ARF4, ARHGAP10, ARHGAP21, ARHGDIB, ARID5B, ARL3, ARL4D, ARL6IP1, ARL6IP5, ARLN, ARPC2, ARPC4, ARPC5, ASIP, ASS1, ATP10A, ATP1A2, ATP1B1, ATP1B2, ATP2A2, ATP5F1A, ATP5MC2, ATP6AP2, AXL, B2M, BAMBI, BEX1, BEX3, BGN, BLOC1S1, BLVRB, BNIP3, BOD1, BRD2, BSG, BST2, BTG1, BTG2, C11orf96, C1QTNF2, C1R, C1S, C1orf21, C3, C6, C7, CALD1, CALM1, CALU, CAMK2N1, CAP1, CAPN2, CAPN6, CAPZA2, CAV1, CAV2, CAVIN1, CAVIN2, CBLN4, CBX6, CCDC102B, CCDC107, CCDC3, CCDC8, CCDC85B, CCN2, CCN5, CCND1, CCND2, CCNI, CCNL1, CCPG1, CCT3, CCT4, CCT8, CD151, CD248, CD302, CD34, CD63, CD74, CD81, CD82, CD9, CD93, CD99, CDC42, CDC42BPA, CDC42EP3, CDC50B, CDH11, CEBPB, CEBPD, CELF2, CES1, CFD, CFH, CFI, CFL1, CHDH, CHGA, CHLSN, CHPF, CHST7, CHSY1, CILP, CIRBP, CITED1, CITED2, CKB, CKS2, CLDN1, CLDN11, CLEC11A, CLIC3, CLIC4, CLMP, CLU, CMIP, CNBP, CNN2, CNTN1, COL12A1, COL15A1, COL16A1, COL18A1, COL1A1, COL1A2, COL3A1, COL4A1, COL4A2, COL5A1, COL5A2, COL5A3, COL6A2, COL6A3, COLEC11, COLEC12, COPE, COPRS, CORO1C, COTL1, COX17, COX7A1, COX7A2L, COXFA4, CPE, CPED1, CPM, CPT1A, CPXM1, CPXM2, CRABP2, CREB3L1, CRELD1, CRIP1, CRIP2, CRISPLD2, CRYAB, CSDE1, CSKMT, CSRP1, CST3, CSTB, CTBP2, CTNNAL1, CTNNB1, CTSC, CTSF, CTSH, CTSL, CTSV, CXCL12, CYBRD1, CYGB, CYP11A1, CYP1B1, CYP26B1, DAB2, DBP, DCN, DCXR, DDAH1, DDAH2, DDIT4, DDX5, DEFB119, DEGS1, DEK, DES, DKK3, DLK1, DMD, DNAJA1, DNAJB1, DOCK5, DPEP1, DPT, DPYSL2, DPYSL3, DSEL, DST, DSTN, DUSP1, DUSP2, DYNLL1, DYNLRB1, EBF1, ECEL1, ECM1, EDNRB, EEF2, EFCC1, EFEMP1, EFEMP2, EFHD1, EFNB1, EGFLAM, EGFR, EGR1, EHBP1L1, EIF3E, EIF3L, EIF4A1, EIF4A2, EIF4B, ELN, EMC10, EMILIN1, EMP1, EMP2, EMP3, EMX2, ENAH, ENC1, ENG, ENO1, ENPP1, ENTPD2, ENTPD6, EPDR1, EPHX1, EPS8, EPS8L2, ERRFI1, ESYT2, ETS2, ETV1, EVL, EXOC7, EZR, F3, FAM20C, FAM43A, FAM53C, FATE1, FBL, FBLIM1, FBLN1, FBLN2, FBLN5, FBXO21, FBXO32, FCGRT, FERMT2, FGF7, FGFR1, FGFR1OP2, FHL2, FIBIN, FILIP1L, FKBP5, FLNA, FLRT2, FN1, FOS, FOSB, FOXC2, FOXS1, FRY, FSCN1, FSTL1, FTL, FUS, FXYD1, FXYD6, GADD45A, GADD45B, GADD45G, GALNT10, GAMT, GAPDH, GAS1, GATD3, GCSH, GDI2, GID8, GLO1, GMPR, GNA11, GNAI1, GNB5, GOLGA4, GOLGB1, GPM6B, GPNMB, GPRC5C, GPX3, GPX7, GREB1, GSN, GSTA1, GSTM4, GSTM5, GULP1, H1-0, H1-10, H2AX, H3-3B, H4C3, HAND2, HCFC1R1, HERPUD1, HES1, HEXIM1, HEYL, HHIP, HIF1A, HIF3A, HILPDA, HLA-A, HLA-B, HLA-C, HLA-DRB5, HLA-E, HMGN1, HMGN2, HMGN5, HNRNPA0, HNRNPA1, HNRNPA1L2, HNRNPA3, HNRNPDL, HNRNPH1, HNRNPH3, HNRNPM, HOXD9, HP1BP3, HS3ST1, HSD17B11, HSD17B12, HSD17B3, HSP90AA1, HSP90AB1, HSP90B1, HSPA1A, HSPA1B, HSPA8, HSPB1, HSPB6, HSPE1, HSPH1, HTRA1, HTRA3, ID1, ID2, ID3, IER2, IER5, IFI27, IFI27L2, IFI6, IFITM1, IFITM2, IFITM3, IFRD1, IGF1, IGF2, IGFBP2, IGFBP3, IGFBP4, IGFBP5, IGFBP6, IGFBP7, IL17B, IL32, ILK, IMPDH2, INHA, INHBA, INMT, INSL3, INSR, INTS6, IRAG1, IRF1, ISCU, ISLR, ISYNA1, ITFG1, ITGA9, ITGB1, ITM2A, ITM2B, ITM2C, ITPK1, ITSN1, JAM3, JPT1, JUN, JUNB, KALRN, KANK2, KCNB1, KCNIP3, KCNMB1, KCTD12, KDELR2, KDELR3, KIF5B, KLF2, KLF4, KLF9, KLHDC8A, KLHL42, KMT2A, KMT5A, KRT13, KRT17, KRT19, KTN1, LAMA2, LAMA4, LAMA5, LAMB1, LAMB2, LAMC3, LCN6, LCNL1, LDHA, LDHB, LEFTY2, LGALS1, LGALS3, LGMN, LHFPL6, LHX9, LIFR, LITAF, LMO4, LMOD1, LPAR4, LPGAT1, LRP1, LRRC17, LRRC32, LRRC8A, LSAMP, LSP1, LTBP1, LTBP2, LTBP4, LTC4S, LUC7L3, LUM, MACF1, MACROH2A1, MAF, MAFB, MAGED2, MAMDC2, MAOB, MAP1B, MAP1LC3A, MAPRE1, MARCKS, MARCKSL1, MAT2A, MATN2, MCAM, MCL1, MDFI, MDK, MEF2C, MEOX2, MEST, MFAP2, MFAP4, MFAP5, MFGE8, MGP, MGST1, MICAL1, MICAL2, MIF, MIMS2, MKNK1, MLXIP, MMP14, MMP2, MMP23B, MORF4L2, MRGPRF, MRPL20, MRPS6, MSC, MSRB3, MT-ATP6, MT-CO2, MT-CYB, MT-ND1, MT-ND2, MT-ND3, MT-ND4L, MT1A, MT1E, MT1X, MT2A, MTCH2, MTIF3, MXRA7, MXRA8, MYC, MYH11, MYH9, MYL6, MYL9, MYLIP, MYLK, MYOC, MYOCD, MYOZ3, MZT2A, NACA, NAP1L1, NBEAL1, NBL1, NCAM1, NCBP2, NCKAP5L, NCOR2, NDFIP1, NDRG1, NDRG2, NDUFS5, NEDD9, NEGR1, NEO1, NET1, NEURL1B, NEXN, NFATC1, NFE2L2, NFIA, NFIB, NFIX, NFKBIA, NFKBIZ, NGF, NGFR, NHERF1, NHERF2, NID1, NISCH, NME1, NNMT, NONO, NOVA1, NPC2, NPM1, NPTN, NPTX2, NPY2R, NR2F1, NR2F2, NR4A1, NR4A2, NREP, NRK, NRXN2, NSA2, NSG1, NSMF, NT5DC2, NTRK2, NTRK3, NUDT10, NUDT11, NUDT4, NUPR1, OAZ2, OLFML3, OMD, OS9, OSBPL1A, OSR1, OSR2, OSTC, P3H1, P4HB, PABPC1, PAK3, PALLD, PARD3B, PARM1, PBXIP1, PCBP3, PCMTD1, PCOLCE, PCYOX1, PDCD4, PDE5A, PDGFRA, PDGFRB, PDIA4, PDIA6, PDK2, PDK4, PDLIM2, PDLIM3, PDLIM5, PDLIM7, PDPN, PDZRN4, PEA15, PEBP1, PEG3, PEMT, PENK, PFN1, PFN2, PGAM1, PGK1, PGRMC1, PHACTR2, PHGDH, PHLDA1, PHLDA3, PI16, PIAS1, PIK3R1, PILRA, PKM, PLA2G2A, PLAAT4, PLAC1, PLAC9, PLAGL1, PLEC, PLEKHF1, PLK2, PLK5, PLN, PLOD1, PLP2, PLPP1, PLPP3, PLSCR1, PLTP, PLXDC2, PMEPA1, PMP22, PNMA1, PNRC1, PODN, POLR2J3, POR, POSTN, PPDPF, PPFIBP1, PPL, PPP1CB, PPP1R12A, PPP1R14A, PPP1R15A, PPP1R1B, PPP2CB, PPP2R1A, PRDX3, PRDX4, PRELP, PRKAR1A, PRMT9, PROK1, PRPS2, PSAP, PSMA2, PSRC1, PTCH1, PTGDS, PTGIS, PTMA, PTMS, PTN, PTP4A2, PTPRS, PTRH1, PURA, PWWP3B, PYGB, PYGM, QKI, QSOX1, RAB1A, RAB31, RAB4A, RAB5C, RACK1, RAI2, RALBP1, RAN, RARA, RARRES2, RASD1, RASL11B, RASL12, RASSF2, RBBP7, RBM3, RBM8A, RBMX, RBP1, RBPMS, RCN1, RCN2, RCN3, RDX, REEP3, REEP5, RERE, RGMA, RGS10, RGS2, RHOA, RHOB, RHOBTB3, RHOC, RIMS2, RMI2, RNASE1, RND3, RNF187, RNF24, ROCK1, RPL10, RPL10A, RPL11, RPL12, RPL13, RPL13A, RPL14, RPL15, RPL17, RPL18, RPL18A, RPL21, RPL22L1, RPL24, RPL26, RPL27, RPL28, RPL29, RPL3, RPL30, RPL31, RPL32, RPL34, RPL35, RPL35A, RPL36, RPL36A, RPL36AL, RPL37, RPL37A, RPL38, RPL39, RPL4, RPL41, RPL6, RPL7, RPL7A, RPL8, RPL9, RPLP0, RPLP2, RPS10, RPS11, RPS12, RPS13, RPS15A, RPS16, RPS17, RPS18, RPS19, RPS2, RPS20, RPS23, RPS24, RPS25, RPS26, RPS27, RPS27L, RPS28, RPS29, RPS3, RPS3A, RPS4Y1, RPS5, RPS6, RPS7, RPS8, RPS9, RPSA, RRAS, RRBP1, RSPO3, RTN4, RWDD1, S100A10, S100A11, S100A13, S100A4, S100A6, SAMHD1, SAR1A, SARAF, SAT1, SAT2, SCARA5, SCD5, SCG5, SCN7A, SCRG1, SCUBE1, SDC2, SELENBP1, SELENOM, SELENOP, SELENOW, SEMA3C, SEMA3D, SERF2, SERINC5, SERPINA5, SERPINE2, SERPINF1, SERPINF2, SERPING1, SERPINH1, SERTAD1, SFRP1, SFRP4, SGCB, SGIP1, SH3BGRL, SH3BP5, SHROOM2, SIN3B, SKIL, SLC12A2, SLC1A4, SLC22A3, SLC25A3, SLC25A4, SLC25A6, SLC29A1, SLC2A3, SLC2A4, SLC38A2, SLC39A14, SLC40A1, SLC44A1, SLC51A, SLCO2B1, SLF2, SLITRK4, SLMAP, SMARCB1, SMARCD3, SMC4, SMIM3, SMOC1, SMOC2, SMPD3, SMTN, SNAI1, SNAP25, SNRPN, SOCS1, SOCS2, SOCS3, SOD3, SORBS1, SORT1, SOX11, SOX4, SPARC, SPARCL1, SPECC1, SPINK13, SPINK2, SPOCK1, SPRY1, SPTBN1, SQSTM1, SREBF1, SRGN, SRPX, SRSF2, SRSF3, SRSF6, SRSF7, SRSF9, SSBP3, SSPN, SSR2, SSR3, ST3GAL1, ST3GAL4, ST6GALNAC4, STAR, STAT3, STC1, STEAP4, STMN1, STOM, SUB1, SULF2, SUN2, SVIL, SYNPO, SYNPO2, SYPL1, SYT1, SYTL4, TACC1, TAGAP, TAGLN, TAX1BP1, TAX1BP3, TBX2, TC2N, TCEAL1, TCEAL3, TCEAL4, TCEAL5, TCEAL9, TCF23, TCF7, TCIM, TENM2, TENT5A, TFPI, TFRC, TGFB1, TGFB1I1, TGFBR3, THBD, THBS4, THSD4, THUMPD1, THY1, TIMM13, TIMP1, TIMP2, TIMP3, TINAGL1, TLE1, TLE5, TLN1, TM4SF1, TMED3, TMEFF2, TMEM100, TMEM119, TMEM141, TMEM176A, TMEM176B, TMEM204, TMEM37, TMEM38A, TMEM43, TMEM45A, TMEM50B, TMEM98, TMSB10, TMSB4X, TMT1A, TNFRSF21, TNNC1, TNNT3, TNS1, TNS2, TOB1, TOR1AIP2, TPI1, TPM1, TPM2, TPM4, TPT1, TRIM56, TSC22D1, TSC22D3, TSHZ1, TSHZ2, TSPAN14, TSPAN33, TSPAN4, TSPO, TSPYL1, TSPYL2, TTC3, TTLL7, TUBA1A, TUBA1B, TUBB, TUBB4B, TUSC3, TWSG1, TXN, TXNIP, UACA, UBAC2, UBB, UBC, UBE2E3, UBE2S, UQCC5, UQCRC2, UQCRH, USP11, VAMP5, VAPA, VCAN, VEGFB, VGLL3, VGLL4, VIM, VIT, VWA1, VWF, WBP2, WFDC1, WIPF3, WNK3, WNT2B, WWTR1, YBX3, YWHAQ, ZBTB16, ZBTB4, ZEB1, ZEB2, ZFP36, ZFP36L1, ZFP36L2, ZFYVE21, ZRANB2, ZSCAN18, ZYX
Column: mmc4.xlsx-Sheet1-Gene
Caption: See also Figures S4 and S5 and **Table S3**  Table S3. Genes that Show Differential Expression along Leydig-Myoid Cell Development, Related to Figure 4

Genes (1724): AAK1, AASS, ABCA5, ABCA8, ABCD4, ABI2, ABL2, ABRACL, ACAP2, ACIN1, ACP1, ACSL3, ACSL4, ACSM3, ACTB, ACTN4, ACTR2, ACYP2, ADAM17, ADAR, ADD1, ADH5, ADM, ADNP, AFDN, AFF4, AGO2, AGO3, AHCYL1, AHDC1, AHI1, AKAP13, AKAP8L, AKAP9, AKR1B1, AKR7A2, ALDH1A1, ALDH9A1, ALDOA, ALMS1, AMD1, AMH, AMIGO2, AMOTL2, ANAPC11, ANAPC13, ANAPC16, ANKH, ANKRD10, ANKRD11, ANKRD12, ANKRD36C, ANKRD37, ANKRD6, ANKS3, ANO6, ANXA5, AP1S2, AP2M1, AP2S1, AP3S1, AP4M1, APOC1, APOE, APP, APPL1, APRT, ARAP2, ARF4, ARFGAP2, ARGLU1, ARHGAP23, ARHGAP24, ARHGAP26, ARHGEF10, ARHGEF12, ARID1A, ARID4B, ARIH1, ARL2, ARL2BP, ARL3, ARL4D, ARL5B, ARL6IP4, ARLN, ARMCX3, ARMH4, ARPC2, ARPC3, ARPC5, ARPC5L, ARPP19, ARRDC3, ASH1L, ASIC4, ASS1, ASTN2, ASXL1, ASXL2, ATF3, ATF4, ATF6B, ATF7IP, ATG2A, ATG4B, ATM, ATN1, ATOX1, ATP11A, ATP1A1, ATP1B1, ATP2A2, ATP2B1, ATP2B4, ATP5F1A, ATP5F1B, ATP5F1C, ATP5F1D, ATP5F1E, ATP5IF1, ATP5MC1, ATP5MC2, ATP5MC3, ATP5ME, ATP5MF, ATP5MG, ATP5MJ, ATP5MK, ATP5PB, ATP5PD, ATP5PF, ATP5PO, ATP6V0A1, ATP6V1D, ATP6V1E1, ATP6V1F, ATP6V1G1, ATRX, ATXN1, ATXN2, ATXN2L, ATXN3, AURKAIP1, AXL, B2M, B4GALT1, BAG3, BAMBI, BANF1, BAZ2A, BAZ2B, BBLN, BBX, BCKDK, BCL6, BCLAF1, BDP1, BEX1, BEX2, BEX3, BEX4, BEX5, BIRC6, BLOC1S1, BLOC1S2, BLTP1, BMPR2, BOD1L1, BOLA3, BPTF, BRD10, BRD2, BRD4, BRK1, BRWD1, BSDC1, BTF3, BTF3L4, BTG1, BTG2, C11orf58, C11orf96, C12orf57, C12orf75, C19orf53, C1D, C1QBP, C1orf115, C1orf122, C1orf141, C5orf24, C6orf62, CACNB4, CACUL1, CADM1, CALCOCO1, CALD1, CALM1, CALM2, CALM3, CAMK1, CAMSAP3, CAMTA1, CAND1, CANX, CAPZA2, CAPZB, CARHSP1, CATSPER2, CBLB, CBR4, CBX4, CBX6, CC2D1A, CCAR1, CCDC14, CCDC28B, CCN1, CCND2, CCNL1, CCNL2, CCNT1, CD22, CD46, CD47, CD81, CD83, CDH2, CDK12, CDKN2AIP, CELF1, CENPV, CEP192, CEP350, CETN2, CFAP68, CFL1, CFL2, CFLAR, CGGBP1, CGNL1, CHCHD10, CHCHD2, CHCHD5, CHCHD6, CHD1, CHD2, CHD4, CHD6, CHD9, CHLSN, CHML, CHMP2A, CHMP4A, CHMP5, CHORDC1, CHST12, CIAO2B, CIB1, CIRBP, CITED1, CITED2, CKAP4, CKB, CKM, CKS1B, CKS2, CLCN3, CLEC18A, CLEC2D, CLIP4, CLK1, CLMN, CLN8, CLNS1A, CLTA, CLTB, CLU, CMAS, CMYA5, CNBP, CNIH1, COA3, COL18A1, COL1A2, COL27A1, COMMD6, COPA, COPE, COPS6, COPS8, COPS9, COPZ1, COQ7, COX14, COX17, COX20, COX4I1, COX5A, COX5B, COX6A1, COX6B1, COX6C, COX7A2, COX7A2L, COX7B, COX7C, COX8A, COXFA4, CPLANE1, CPNE5, CPT1A, CREB5, CREBBP, CREBRF, CRIM1, CRIPT, CRISPLD2, CRTC3, CSAD, CSKMT, CSNK1A1, CSNK1E, CSNK2B, CSRNP1, CSTB, CTNNB1, CTNND1, CTTN, CUX1, CWC15, CYB5A, CYC1, CYP20A1, CYRIB, CZIB, DAAM1, DAG1, DBI, DCBLD2, DCP1A, DCTN3, DCXR, DDB1, DDIT3, DDIT4, DDT, DDX17, DDX3X, DDX3Y, DDX46, DDX5, DDX6, DECR1, DECR2, DEFB119, DEFB123, DEMA1, DENND2B, DENND4A, DENND5B, DGCR6L, DGUOK, DHCR24, DHRS4L2, DHX36, DIAPH2, DICER1, DIP2A, DIPK2A, DLG1, DMAC1, DMD, DMRT1, DNAAF9, DNAJA1, DNAJA4, DNAJB1, DNAJB11, DNAJB14, DNAJB4, DNAJC19, DNM1L, DNMT3A, DOCK5, DPF3, DPM2, DPY30, DRAP1, DST, DSTN, DSTYK, DUSP1, DUSP2, DUSP5, DUSP6, DYNC1H1, DYNC1LI2, DYNLL1, DYNLRB1, DYNLT1, ECH1, ECHS1, EDF1, EEF1A1, EEF1B2, EEF1D, EFHC1, EGR1, EGR2, EGR3, EGR4, EID1, EIF1AX, EIF1AY, EIF2S2, EIF3A, EIF3B, EIF3E, EIF3F, EIF3G, EIF3H, EIF3I, EIF3K, EIF3L, EIF3M, EIF4A1, EIF4G1, EIF4G3, EIF5, EIF5A, EIF6, ELOB, ELOC, ELP2, EMC6, ENAH, ENDOD1, ENDOV, ENO1, ENOSF1, EP300, EPAS1, EPC1, EPM2AIP1, EPPIN, EPS15, ERBB3, ERBB4, ERC1, ERF, ERH, ERV3-1, ESD, ETFB, ETNK1, EXOC7, F8, FADS1, FADS3, FAM111A, FAM120A, FAM133B, FAM13B, FAM184B, FAM229B, FAM236A, FAM53C, FAT1, FATE1, FAU, FBL, FBXL20, FGD4, FHOD3, FIBP, FIS1, FKBP1A, FKBP3, FKBP8, FLCN, FLNA, FLNB, FLYWCH2, FMNL2, FN3K, FNBP1, FNBP4, FNDC3A, FNIP1, FNTA, FOS, FOSB, FOXN3, FOXO3, FOXP1, FRMD4A, FRMD4B, FRMPD1, FRYL, FSTL3, FTH1, FUNDC2, FUS, FYN, G3BP2, GABARAPL2, GADD45A, GADD45B, GADD45G, GADD45GIP1, GALNT1, GAMT, GAPDH, GATA4, GATAD1, GATAD2B, GATM, GBP2, GCC2, GDI2, GET1, GET3, GFUS, GGA1, GGCT, GHITM, GIGYF1, GLCCI1, GLG1, GLO1, GLS, GMPR, GNAI2, GNAQ, GNB2, GNG5, GNG7, GOLGA4, GOLGA6L4, GOLGA6L9, GOLGA7, GOLGA8B, GOLGB1, GON4L, GPATCH2L, GPATCH8, GPBP1, GPRC5B, GPX1, GPX4, GRHPR, GSE1, GSK3A, GSTA1, GSTA4, GSTM3, GSTM4, GSTP1, GTF2A2, GTF2H2, GTF2H5, GTF2I, GTF2IRD2, GTF2IRD2B, GTF3C6, GUK1, GYG1, H1-10, H2AX, H2BC15, H2BC21, H3-3A, H4C3, HADH, HAPSTR1, HBEGF, HDDC2, HEBP1, HECTD1, HEG1, HELZ, HERC2, HERC4, HERC5, HERPUD1, HES1, HEXD, HEXIM1, HGSNAT, HIBADH, HIGD1A, HIGD2A, HIKESHI, HINT1, HINT2, HK2, HLA-B, HLA-E, HLTF, HMGCS1, HMGN1, HMGN2, HMGN3, HMGN5, HNMT, HNRNPA1, HNRNPD, HNRNPH1, HNRNPL, HNRNPU, HNRNPUL1, HOMER1, HOOK2, HOOK3, HP1BP3, HPCAL1, HPRT1, HPS3, HPS4, HSBP1, HSD17B7, HSF1, HSP90AA1, HSP90AB1, HSP90B1, HSPA1A, HSPA1B, HSPA2, HSPA5, HSPA6, HSPA8, HSPE1, HSPH1, HUWE1, HYCC2, IARS1, ID1, ID2, ID3, IDI1, IDS, IER2, IER5, IFI27L1, IFI27L2, IFITM2, IFITM3, IFRD1, IGF1R, IGFBP4, IL32, IL6R, IL6ST, ILDR2, ILF3, INHBB, INSIG1, INSR, INTS6, IQGAP1, IREB2, IRF1, IRF2BP2, IRF9, IRS2, ISCA1, ISCU, ISOC1, ISYNA1, ITGA6, ITGAV, ITGB1, ITSN2, IVNS1ABP, JADE1, JCAD, JMJD1C, JMJD6, JPT1, JTB, JUN, JUNB, JUND, KANSL1, KAT2A, KAT6A, KAT6B, KCTD12, KDM2A, KDM5A, KDM5B, KDM6B, KDSR, KGD4, KHDC4, KIAA0319L, KIAA1210, KIDINS220, KIF1B, KIF21A, KIF5B, KIF5C, KLF10, KLF2, KLF4, KLF6, KLHL15, KLHL20, KLHL24, KLHL42, KMT2A, KMT2C, KMT2E, KMT5C, KPNB1, KRT10, KTN1, KYAT3, LAGE3, LAMA1, LAMB2, LAMTOR1, LAMTOR2, LAMTOR4, LAMTOR5, LAPTM4A, LARP1, LASP1, LCMT1, LDHA, LDHB, LDLR, LENG8, LGALS1, LGALS3, LGALS3BP, LGR4, LIMA1, LIMCH1, LIPH, LLPH, LMBR1L, LMNA, LMO7, LONP2, LPP, LRCH3, LRP1, LRP8, LRPPRC, LRRC58, LRRFIP1, LRTM1, LSM2, LSM3, LSM4, LSM5, LSM7, LSR, LTBP3, LUC7L3, MACF1, MAF1, MAFF, MAFG, MAMLD1, MAN1A2, MAN2C1, MANBAL, MAP1A, MAP1B, MAP2K7, MAP3K1, MAP4K4, MARCKSL1, MARK3, MAST4, MAT2A, MBOAT7, MCL1, MCRIP1, MCTS1, MDH2, MDM4, MEA1, MEAF6, MECP2, MED13, MED13L, MED21, MED4, MEF2C, METAP1D, METTL26, MEX3C, MFF, MGA, MGRN1, MGST3, MICAL3, MICOS10, MIDN, MIF, MKKS, MKLN1, MKNK2, MLEC, MLF1, MLLT6, MLXIP, MLXIPL, MMP15, MNT, MORF4L1, MORF4L2, MOSMO, MPC2, MPDZ, MPHOSPH8, MPRIP, MPZL1, MRFAP1, MRNIP, MRPL11, MRPL16, MRPL20, MRPL21, MRPL22, MRPL23, MRPL24, MRPL27, MRPL28, MRPL33, MRPL40, MRPL47, MRPL51, MRPL52, MRPL54, MRPL57, MRPS15, MRPS21, MRPS33, MRPS6, MSH6, MSI2, MT-ATP6, MT-ATP8, MT-CO1, MT-CO2, MT-CO3, MT-CYB, MT-ND1, MT-ND2, MT-ND3, MT-ND4, MT-ND4L, MT-ND5, MT-ND6, MTCH1, MTCL1, MTCL2, MTDH, MTF2, MTLN, MTMR4, MTMR9, MTR, MTSS1, MYCBP2, MYEF2, MYH7B, MYH9, MYL12A, MYL12B, MYL6, MYL6B, MYL9, MYLIP, MYLK3, MYO10, MYO6, MYO9A, MYO9B, MZT2A, MZT2B, N4BP2L2, NAA20, NABP1, NACA, NAPA, NASP, NAV2, NBDY, NBR1, NCKAP1, NCKAP5L, NCOA1, NCOA2, NCOA3, NCOR1, NCOR2, NDUFA1, NDUFA10, NDUFA11, NDUFA12, NDUFA13, NDUFA2, NDUFA3, NDUFA5, NDUFA6, NDUFA7, NDUFA8, NDUFAB1, NDUFAF3, NDUFAF8, NDUFB1, NDUFB10, NDUFB11, NDUFB2, NDUFB3, NDUFB4, NDUFB5, NDUFB6, NDUFB7, NDUFB8, NDUFB9, NDUFC1, NDUFS3, NDUFS4, NDUFS5, NDUFS7, NDUFS8, NDUFV1, NDUFV2, NEDD8, NEDD9, NEU1, NF1, NFAT5, NFATC2IP, NFIA, NFIC, NFIX, NFKB2, NFKBIA, NHLRC3, NHP2, NICOL1, NINJ2, NIPBL, NIPSNAP2, NKTR, NME1, NME4, NOP10, NOP53, NOTCH2, NPAS3, NPEPPS, NPHP3, NPM1, NR4A1, NR6A1, NRDC, NRDE2, NRIP1, NSA2, NSD1, NSD3, NSG1, NSMCE1, NSUN5, NTNG2, NUDT10, NUDT11, NUDT3, NUFIP2, NUMA1, NUP107, NUPR1, NUTF2, OAZ1, OBSL1, OCIAD2, OFD1, OGA, OGT, OPHN1, OSBPL10, OST4, OTUD7B, PA2G4, PABPC1, PABPN1, PACS1, PAIP1, PAIP2, PARK7, PATJ, PAWR, PCBD1, PCF11, PCM1, PCNP, PCNX1, PCSK7, PDAP1, PDCD6, PDCD6IP, PDCD7, PDLIM3, PDRG1, PEAK1, PEBP1, PEG3, PET100, PFDN1, PFDN2, PFDN5, PFN1, PFN2, PGAM1, PGLS, PHACTR2, PHACTR4, PHB1, PHF14, PHGDH, PHIP, PHKB, PHPT1, PHYKPL, PIAS2, PIERCE1, PIK3C2A, PILRB, PIN1, PIN4, PJA2, PKD1, PKM, PKN2, PLAAT3, PLAGL1, PLCE1, PLEKHG1, PLEKHH2, PLK2, PLK3, PLXNA3, PLXNC1, PMAIP1, PMF1, PMVK, PNISR, PNN, POGZ, POLE3, POLE4, POLK, POLR2A, POLR2B, POLR2E, POLR2G, POLR2I, POLR2J, POLR2J3, POLR2K, POLR2L, POMGNT1, POMP, PPA1, PPCS, PPDPF, PPFIBP1, PPIG, PPM1K, PPP1CA, PPP1R10, PPP1R12A, PPP1R12B, PPP1R13B, PPP1R13L, PPP1R14A, PPP1R15A, PPP1R15B, PPP1R2, PPP1R3E, PPP1R9A, PPP2R1A, PPP3CA, PPP4C, PPP4R2, PRDX1, PRDX2, PRDX3, PRDX5, PRDX6, PRELID1, PREPL, PRKAR2B, PRKCA, PRKCI, PRKDC, PRMT1, PRMT2, PRMT9, PRP4K, PRPF38B, PRPF8, PRPS2, PRR4, PRRC2A, PRRC2B, PRRC2C, PSMA1, PSMA2, PSMA3, PSMA4, PSMA5, PSMA7, PSMB1, PSMB2, PSMB3, PSMB5, PSMB6, PSMB7, PSMC3, PSMD7, PSMD8, PSME1, PSME4, PTBP1, PTBP3, PTGES3, PTK2, PTMS, PTPN14, PTPN4, PTPN7, PTPRD, PTPRF, PTRHD1, PUF60, PUM1, PUM2, PURA, PURB, PYURF, QKI, R3HDM2, RAB11A, RAB11FIP1, RAB18, RAB21, RAB2A, RAB3GAP2, RAB7A, RABGAP1, RACK1, RAD50, RAD9A, RAF1, RALGAPA1, RAN, RANBP1, RANBP2, RAP1B, RARRES2, RASD1, RB1, RB1CC1, RBBP6, RBM23, RBM25, RBM26, RBM3, RBM39, RBM5, RBM6, RBMS1, RBMX, RBP1, RBX1, RDX, REEP1, REL, RERE, RESF1, REST, REV1, REV3L, RGP1, RGS2, RHOA, RHOB, RHOBTB3, RHOC, RIC3, RICTOR, RIF1, RIMS4, RNASEH2C, RNASEK, RNF103, RNF145, RNF181, RNF19A, RNF213, RNF216, RNF5, RNF7, RNMT, ROBO1, ROCK1, ROMO1, RPA2, RPA3, RPL10, RPL10A, RPL11, RPL12, RPL13, RPL13A, RPL14, RPL15, RPL17, RPL18, RPL18A, RPL19, RPL21, RPL22, RPL23, RPL23A, RPL24, RPL26, RPL26L1, RPL27, RPL27A, RPL28, RPL29, RPL3, RPL30, RPL31, RPL32, RPL34, RPL35, RPL35A, RPL36, RPL36A, RPL36AL, RPL37, RPL37A, RPL38, RPL39, RPL4, RPL41, RPL5, RPL6, RPL7, RPL7A, RPL8, RPL9, RPLP0, RPLP1, RPLP2, RPRD1A, RPRD2, RPS10, RPS11, RPS12, RPS13, RPS14, RPS15, RPS15A, RPS16, RPS17, RPS18, RPS19, RPS19BP1, RPS2, RPS20, RPS23, RPS24, RPS25, RPS26, RPS27, RPS27A, RPS27L, RPS28, RPS29, RPS3, RPS3A, RPS4X, RPS4Y1, RPS5, RPS6, RPS7, RPS8, RPS9, RPSA, RRAD, RRBP1, RREB1, RSBN1L, RSF1, RSL24D1, RSRC2, RSRP1, RTF2, RTN4, RTRAF, RUFY3, RUNX1T1, RWDD1, S100A10, S100A11, S100A13, S100A16, SAMD4B, SAT1, SBF2, SCAF11, SCAND1, SCD, SCML1, SCN9A, SCOC, SCP2, SDHC, SDHD, SDR42E2, SEC11A, SEC14L4, SEC31A, SEC61B, SEC61G, SELENOH, SELENOP, SELENOS, SEMA6A, SEMA7A, SENP6, SERF2, SERINC1, SERINC5, SERPINH1, SERTAD1, SESTD1, SET, SETD5, SETX, SEZ6L2, SF1, SF3B5, SF3B6, SFI1, SFPQ, SFXN1, SGK1, SH3BGRL, SH3BP4, SHPRH, SIAH2, SIN3A, SIRT1, SIVA1, SKA2, SKIL, SKP1, SLC20A1, SLC25A3, SLC25A36, SLC25A37, SLC25A45, SLC25A5, SLC25A6, SLC2A3, SLC35E3, SLC38A2, SLC39A14, SLC41A1, SLC4A7, SLC5A3, SLC7A1, SLC7A5, SLC8B1, SLF2, SLIRP, SLK, SMAD5, SMARCB1, SMARCC1, SMARCC2, SMCHD1, SMDT1, SMG1, SMIM1, SMIM10, SMIM15, SMIM26, SMIM30, SMOC1, SMS, SNAPIN, SNRNP200, SNRNP25, SNRPB, SNRPB2, SNRPC, SNRPD1, SNRPD2, SNRPD3, SNRPE, SNRPF, SNRPG, SNRPN, SNU13, SNX3, SNX7, SOD1, SON, SOX4, SOX9, SPAG16, SPAG9, SPG7, SPHK2, SPPL3, SPTAN1, SPTBN1, SQLE, SQSTM1, SREBF1, SREBF2, SREK1, SRF, SRGAP1, SRGAP3, SRI, SRP14, SRP9, SRRM2, SRSF1, SRSF10, SRSF11, SRSF2, SRSF5, SRSF6, SRSF7, SSBP1, SSBP3, SSR4, ST13, STAR, STARD9, STAT3, STK10, STK11IP, STMN1, STMP1, STOML2, STRAP, STT3B, STUB1, STX16, SUB1, SUGP2, SUMO1, SUMO2, SUMO3, SUN1, SUPT4H1, SUPT5H, SUZ12, SVIL, SYNE2, TAF11, TAF1D, TAF3, TAF9, TALDO1, TANC2, TAOK1, TAOK3, TAX1BP3, TBCA, TBCB, TBL1XR1, TBX22, TCAF1, TCEAL2, TCEAL4, TCEAL5, TCEAL6, TCEAL8, TCEAL9, TCERG1, TCF25, TCF4, TCF7, TENT5A, TENT5C, TFF3, TFRC, TGIF1, THEMIS2, THOC2, TIA1, TIMM10, TIMM13, TIMM17B, TIMM8B, TIMP1, TIMP2, TJP1, TJP2, TLE4, TLN1, TM9SF3, TMA7, TMBIM6, TMC5, TMEM141, TMEM14B, TMEM165, TMEM167A, TMEM181, TMEM230, TMEM245, TMEM258, TMEM259, TMEM41A, TMEM41B, TMEM52, TMSB10, TMX4, TNFAIP2, TNKS2, TNRC18, TNRC6A, TNRC6B, TOB1, TOB2, TOGARAM1, TOLLIP, TOM1L2, TOMM22, TOMM5, TOMM7, TOP2B, TOPORS, TOR1AIP2, TOX4, TP53BP1, TP53INP1, TPI1, TPM3, TPR, TPRKB, TPT1, TRA2A, TRA2B, TRAK1, TRAPPC1, TRAPPC3, TRIM25, TRIM33, TRIM44, TRIM56, TRIM73, TRIO, TRIR, TRMT112, TRPM3, TSC2, TSC22D2, TSPYL2, TSTD1, TTC1, TTC14, TTC17, TTC19, TTC3, TUBA1B, TUBB, TUG1, TUT4, TXN, TXNDC17, TXNL1, TZMP1, U2AF1, UBA52, UBA6, UBE2E2, UBE2E3, UBE2H, UBE2I, UBE2L3, UBE2N, UBE2S, UBE3A, UBL5, UBN2, UBR2, UBR3, UBR4, UBXN4, UBXN7, UFC1, UNC80, UPF2, UQCC2, UQCR10, UQCR11, UQCRB, UQCRFS1, UQCRH, UQCRQ, USP13, USP15, USP22, USP31, USP34, USP37, USP51, USP8, USP9X, USP9Y, UXT, VAMP2, VBP1, VCAN, VCL, VDAC1, VDAC2, VEZT, VMP1, VPS28, VSIG10, WAC, WDFY2, WDR11, WDR26, WDR6, WDR83OS, WIPF3, WNK1, WNT6, WRN, WSB1, WWC2, XBP1, XIAP, XPO1, XPR1, XTBD1, YAP1, YBX1, YBX3, YME1L1, YPEL2, YWHAE, YWHAQ, YWHAZ, ZBED11, ZBTB20, ZBTB35, ZBTB38, ZBTB43, ZBTB44, ZBTB7C, ZC3H13, ZC3HAV1, ZCCHC17, ZCRB1, ZEB2, ZFAND2A, ZFAND6, ZFHX3, ZFP36, ZFP36L1, ZFP36L2, ZFYVE21, ZKSCAN1, ZMYM2, ZMYM3, ZMYND8, ZNF207, ZNF24, ZNF274, ZNF292, ZNF302, ZNF326, ZNF335, ZNF37A, ZNF397, ZNF428, ZNF431, ZNF451, ZNF462, ZNF493, ZNF518A, ZNF536, ZNF605, ZNF638, ZNF704, ZNF711, ZNF75A, ZNF791, ZNF821, ZNF827, ZNF83, ZNF844, ZNG1E, ZNHIT1, ZNRF3, ZRANB2, ZSCAN18, ZSWIM8, ZYG11B
Column: mmc3.xlsx-Sheet1-gene
Caption: See also Figures S3–S5 and **Table S2**  Table S2. Genes that Show Differential Expression in Two Immature Sertoli States, Related to Figure 3

Paper: PMC7298616
